Gene lists read by software from the paper's tables and supplementary files (Rummagene). Names were converted to human gene symbols, whatever the organism studied; row order is not kept.

Genes (5): GPANK1, C6orf47, BAG6, CLIC1, PRB3
Column: 1471-2164-11-S2-S6.nxml--equal_non-zero_activation_state_changes_-_vxy
Caption: and metrics for evaluating the accuracy of gene regulatory network inference algorithms [17]. Table **4**  Activation state change examplesG1G2G3G4G5G6equal magnitude, opposing-signed activation state changes - vxy decrementedactivation state changes equal to zero - qxy incremented

Paper: PMC2975420
